Paper: PMC7316783
Source: Rummagene, which extracts columns of genes from supplementary tables. Genes are given as human symbols even where the study used another organism, and not in the table's order.

Column: 41598_2020_Article_67301.nxml--Adjusted_P_value
Caption: untreated, labelled as disease group were compared to controls (control versus disease comparison, Table **1**)  Differentially methylated CpGs and assigned genes in different comparisons. Statistical analysis was performed using the logit transformed M-values for methylation. Differentially methylated CpGs were assigned using Limma (version 3.36.1) and adjusted for status, gender and ethnicity as confounders. A 5% Benjamini-Hochberg False Discovery Rate (FDR) correction for multiple testing was applied. All dmCpGs were assigned to their corresponding genomic context and location using the R/Bioconductor package IlluminaHumaMethylationEPICanno.ilm10b2.hg19 (version 0.6.0). ICP: intrahepatic cholestasis of pregnancy; logFC: log fold change; UCSC: University of California, Santa Cruz genome browser0.02264796TBX1DFNB59WDFY4AHNAKH6PDIL21RBRD4MAMDC2PYCR2NFIAWDR700.00460946PRR250.00017294
Genes (11): WDFY4, AHNAK, H6PD, NFIA, IL21R, WDR70, PJVK, BRD4, PYCR2, MAMDC2, TBX1
